Paper: PMC9019923
Gene lists read by software from the paper's tables and supplementary files (Rummagene). Names were converted to human gene symbols, whatever the organism studied; row order is not kept.

Column: v1.xml-Table_1-UCSC_Reference_Gene_Name
Genes (34): ABCG1, AMH, ASIP, BCL9L, CALCB, CELSR3, CHST1, CLIC3, CLIP2, CSRP1, DNAAF5, DNASE1L2, DSCAML1, EEF1AKMT1, F12, GP6, HLCS, JMJD8, KIF25, MEI1, NOXO1, OLFM1, PTPRS, RYR1, SACK1H, SDS, SLC5A2, SUMO3, TOR4A, UNC45A, VPS37B, WDR97, ZNF497, ZNF837

Column: v1.xml-Table_2-UCSC_Reference_Gene_Name
Genes (5): CLDN14, GET1, HLCS, KCNJ6, RUNX1

Column: v1.xml-Table_4-Gene_ID
Genes (17): ADNP2, AMH, CCDC166, CPT1B, DXO, GP6, MEI1, NOXO1, RIBC2, RNF39, SACK1H, SMC1B, TBL3, UNC45A, WHR1, ZBTB22, ZNF707
